Paper: PMC6385525
Gene lists read by software from the paper's tables and supplementary files (Rummagene). Names were converted to human gene symbols, whatever the organism studied; row order is not kept.

Column: Data_Sheet_1.docx-0-Gene
Caption: bibliography, and other characteristics about each gene included in the panel is presented in **Tables S1, S2**  Click here for additional data file
Genes (34): ESPN, EYA4, FAM107B, GJB2, GRHL2, KCNE1, KCNE3, KCNJ10, KCNQ1, KCNQ4, MARVELD2, MICA, MIF, MSRB3, MT-ATP8, MYH14, MYO7A, NFKB1, P2RX2, PNPT1, PRKCB, RDX, SEMA3D, SLC12A2, SLC26A4, THAP1, TIMCC, TJP2, TLR10, TPRN, TRIOBP, USH1C, USH1G, WFS1

Column: Data_Sheet_1.docx-3-Gene
Caption: bibliography, and other characteristics about each gene included in the panel is presented in **Tables S1, S2**  Click here for additional data file
Genes (5): ESRRB, GJB2, MARVELD2, SLC26A4, USH1G

Column: Data_Sheet_1.docx-4-Unnamed_0
Caption: bibliography, and other characteristics about each gene included in the panel is presented in **Tables S1, S2**  Click here for additional data file
Genes (17): ADD1, CCDC50, CLDN14, ESPN, ESRRB, GJB2, MYH14, NFKB1, P2RX2, PRKCB, RDX, SEMA3D, SLC12A2, SLC26A4, TIMCC, TPRN, USH1G

Column: Data_Sheet_1.docx-5-Gene_refGene
Caption: bibliography, and other characteristics about each gene included in the panel is presented in **Tables S1, S2**  Click here for additional data file
Genes (18): ADD1, CCDC50, CLDN14, ESPN, ESRRB, GJB2, MYH14, NFKB1, P2RX2, POU4F3, PRKCB, RDX, SEMA3D, SLC12A2, SLC26A4, TIMCC, TPRN, USH1G

Column: Data_Sheet_1.docx-6-RR_Avg_cM_Mb
Caption: bibliography, and other characteristics about each gene included in the panel is presented in **Tables S1, S2**  Click here for additional data file
Genes (5): CLDN14, ESRRB, GJB2, SLC26A4, USH1G

Column: fgene-10-00076.nxml--Gene
Caption: variants can be addressed as potential modulators of the phenotype in each familial case (**Table 5**)  Missense variants found in familial MD casesFAM136AWFS1GJB2DTNAKCNQ4DPTADD1SEMA3DGRHL2PRKCBTRIOBPCCDC50RDX
Genes (13): ADD1, CCDC50, DPT, DTNA, GJB2, GRHL2, KCNQ4, PRKCB, RDX, SEMA3D, TIMCC, TRIOBP, WFS1
